Paper: PMC4333403
Source: Rummagene, which extracts columns of genes from supplementary tables. Genes are given as human symbols even where the study used another organism, and not in the table's order.

Column: supp_gku1356_nar-03172-h-2014-File006.pdf-2-NDUFA1
Caption: SUPPLEMENTARY DATA
Genes (30): NDUFB2, NDUFS8, NDUFB6, NDUFB3, NDUFS7, COXFA4, NDUFA9, NDUFS1, NDUFS6, NDUFV1, NDUFB5, NDUFA8, NDUFC2, NDUFB7, NDUFAF1, NDUFA3, NDUFAB1, NDUFB9, NDUFA7, NDUFC1, NDUFA2, NDUFV2, NDUFA10, NDUFS4, NDUFB4, NDUFA5, NDUFB8, NDUFA6, NDUFS2, NDUFS3

Column: supp_gku1356_nar-03172-h-2014-File006.pdf-3-Unnamed_0
Caption: SUPPLEMENTARY DATA
Genes (19): COX4I2, COX4I1, COX7A1, COX8A, COX7C, COX5A, COX5B, COX6A1, COX7A2, COX7A2L, COX18, COX6A2, COX6B1, COX10, COX15, COX6C, COX17, COX7B, COX11

Column: supp_gku1356_nar-03172-h-2014-File006.pdf-5-Unnamed_0
Caption: SUPPLEMENTARY DATA
Genes (20): ATP5PF, ATP5F1D, ATP7B, ATP5MC2, ATP5F1E, ATP5F1A, ATP5F1B, ATP6V1E1, ATP5MC3, ATP5MC1, ATP5IF1, ATP5MG, DMAC2L, ATPAF2, ATP5PO, ATP5PB, ATP5MF, ATP5PD, ATP5F1C, ATP5ME
